Source: Rummagene, which extracts columns of genes from supplementary tables. Genes are given as human symbols even where the study used another organism, and not in the table's order.

Genes (15): EPO VEGFA CRP IL6 IL6R CCL5 PIGF MMP9 IGFBP1 NTF4 TNFRSF1B MPO ICAM1 BDNF TNFRSF1A
Column: pone.0214154.s006.docx-0-Unnamed_0; pone.0214154.s004.docx-0-Unnamed_0; pone.0214154.s003.docx-0-Unnamed_0; pone.0214154.s001.docx-0-Unnamed_0; pone.0214154.s002.docx-0-Unnamed_0; and 1 more
Caption: for top quartile protein concentrations on 2 days during the late epoch (S5 and **S6**)  Odds ratios (95% confidence intervals) for the 10-year old having an IQ less than 70, and separately, among children whose IQ ≥ 70, having a working memory more than one standard deviation below the expected mean associated with a top-quartile concentration of the protein listed on the left on 2 days during the late epoch.(DOCX)  Click here for additional data file

Paper: PMC6435168
